Paper: PMC7705463
Gene lists read by software from the paper's tables and supplementary files (Rummagene). Names were converted to human gene symbols, whatever the organism studied; row order is not kept.

Column: WJSC-12-1307.nxml--Unnamed_1
Caption: using agents that target quiescence-related markers and signaling pathways such as human double minute **2**  Regulation of quiescent cancer stem cellsAutophagySETD4LIFRMitochondrial DNAMacrophagesNOTCH4ZEB2SPDEFTyrosine metabolismCXCL1TRIM44Ca2+PSF1GILZlncRNA GAS5Fbxw7, Skp2FOXM1lncRNA DANCREVI-1PRC2Mir-126CXCL12BMP4
Genes (12): BMP4, CXCL1, CXCL12, FOXM1, LIFR, NOTCH4, RUNX1, SETD4, SPDEF, TRIM44, TSC22D3, ZEB2
